Paper: PMC8000943
Source: Rummagene, which extracts columns of genes from supplementary tables. Genes are given as human symbols even where the study used another organism, and not in the table's order.

Column: molecules-26-01540.nxml--Name
Caption: on previous reports [47,48]. All sequences of primers in this paper are provided in **Table 1**  Primers sequences for the analysis of mRNA prepared from RAW264.7 cells used in RT-PCRIL-2ReverseMMP-9COX-2MCP-1ICAM1GAPDHPrimers Sequences Used in Real-Time PCRTNF-αIL-6
Genes (7): IL2, CCL2, MMP9, GAPDH, IL6, PTGS2, ICAM1
